Paper: PMC12475844
Gene lists read by software from the paper's tables and supplementary files (Rummagene). Names were converted to human gene symbols, whatever the organism studied; row order is not kept.

Column: main.nxml-Table_2-Gene
Genes (7): IL18, NQO1, IL10, TJP1, IL6, HMOX1, OCLN
